Paper: PMC11725110
Source: Rummagene, which extracts columns of genes from supplementary tables. Genes are given as human symbols even where the study used another organism, and not in the table's order.

Column: mmc1.pdf-0-Symbol
Genes (6): ETV4 FOXO3 RXRA SP1 TBP YY1
